Paper: PMC5356579
Gene lists read by software from the paper's tables and supplementary files (Rummagene). Names were converted to human gene symbols, whatever the organism studied; row order is not kept.

Column: oncotarget-07-68638-s003.xlsx-Sheet1-Supplimentary_Table_2_Number_of_mutations_found_in_MMR_genes_with_predicted_effects_and_status_in_LOVD_and_MMR-DB
Caption: previously reported, indicating that most were passenger mutations caused by an accelerated mutational process (**Supplementary Table S2**)
Genes (8): PMS1, PMS2, MSH2, MLH3, EXO1, MLH1, MSH6, MSH3
